Paper: PMC11626172
Gene lists read by software from the paper's tables and supplementary files (Rummagene). Names were converted to human gene symbols, whatever the organism studied; row order is not kept.

Column: pnas.2407314121.sd01.xlsx-Raw_ts_data-Gene
Genes (204): AFG2A, ALG1, ALG2, ANAPC11, ANAPC5, APC2, APOBEC3G, AURKB, BCAS2, BET1, BMS1, BNIP1, CCL1, CCT6A, CD248, CDC123, CDC16, CDC20, CDC23, CDC26, CDC27, CDC34, CDC37, CDC42, CDC42EP3, CDC45, CDC5L, CDC6, CDC7, CDK7, CEBPZ, CHTF8, CKS1B, CLEC14A, CNOT1, CNOT2, COG2, COG3, COP1, CTDP1, CYTH1, DBF4, DCP2, DDX19B, DENND2B, DHX38, DHX8, DIS3, DMAP1, DNA2, DPM1, DSN1, DTYMK, EBNA1BP2, EEF1A1, EFNB1, EIF3B, EMG1, ESCO1, EXOC1, EXOC2, EXOC3, EXOC4, EXOC5, EXOC6, EXOC7, EXOC8, EYA1, FBXW7, GAB1, GDI1, GNPNAT1, GPAA1, GTPBP4, HSD11B2, HSF1, HSPE1, KRR1, MAP3K5, MAS1, MCM10, MCM2, MCM3, MCM4, MCM5, MCM7, MED10, MED11, MED6, MED7, MED8, MIS12, MLST8, MOB2, MSC, NCAPG, NDC1, NDC80, NEDD4L, NEO1, NIP7, NLRP2, NMT1, NOP2, NSF, NSL1, NUF2, NXF1, ORC2, ORC3, PAK1IP1, PCF11, PDCD11, PES1, PIGC, PIGK, PIGN, PIGQ, PIGZ, POLR1A, POLR1C, POLR2E, PPP1R7, PREB, PRPF18, PRPF19, PRPF3, PRPF31, PSMC1, PSMC2, PSMC4, PSMC5, PTGS1, RAB1A, RAD21, RFC2, RFC4, RFC5, RIOK2, RPF1, RPN1, RPTOR, RRN3, RRP1, SBDS, SCD5, SCFD1, SEC13, SEC24B, SEC61A1, SEPTIN7, SF3A1, SF3A2, SF3A3, SF3B3, SFI1, SKP1, SLU7, SMC1A, SMC3, SMC4, SMC5, SMC6, SOX9, SPC24, SPC25, SPTLC1, SPTLC2, SSPN, SSU72, STN1, STX5, SUMO1, SUPT16H, TAF1, TAF10, TAF11, TAF12, TAF13, TAF4, TAF5, TAF7, TAF8, TAF9, TCP1, TGFBR1, TIMM22, TMEM171, TPI1, TRAF3IP2, TRMT61A, TRNT1, TSEN2, UBA1, UBE2I, USE1, USO1, USP6, VCP, VTI1B, WDR82, XPO1, ZNF787, ZPR1

Column: pnas.2407314121.sd02.xlsx-Raw_ts_data-Gene
Genes (212): AFG2A, ALG1, ALG2, ANAPC11, ANAPC5, APC2, APOBEC3G, AURKB, BCAS2, BET1, BMS1, BNIP1, BTAF1, CCL1, CCT4, CCT6A, CD248, CDC123, CDC16, CDC20, CDC23, CDC26, CDC27, CDC34, CDC37, CDC42, CDC42EP3, CDC45, CDC5L, CDC6, CDC7, CDK7, CEBPZ, CGA, CHTF8, CKS1B, CLEC14A, CNOT1, CNOT2, COG2, COG3, COP1, CTDP1, CYTH1, DBF4, DCP2, DDX19B, DENND2B, DHX38, DHX8, DIS3, DMAP1, DNA2, DPM1, DSN1, DTYMK, EBNA1BP2, EEF1A1, EFNB1, EIF3B, EMG1, ESCO1, EXOC1, EXOC2, EXOC3, EXOC4, EXOC5, EXOC6, EXOC7, EXOC8, EYA1, FBXW7, FUT2, GAB1, GDI1, GNPNAT1, GPAA1, GTPBP4, HSD11B2, HSF1, HSPE1, IDS, KRR1, MAP3K5, MAS1, MCM10, MCM2, MCM3, MCM4, MCM5, MCM7, MED10, MED11, MED4, MED6, MED7, MED8, MIS12, MLST8, MOB2, MSC, NCAPG, NDC1, NDC80, NEDD4L, NEO1, NIP7, NLRP2, NMT1, NOP2, NSF, NSL1, NUF2, NXF1, ORC2, ORC3, ORC5, PAK1IP1, PCF11, PDCD11, PES1, PIGC, PIGK, PIGN, PIGQ, PIGZ, POLR1A, POLR1C, POLR2E, PPP1R7, PREB, PRPF18, PRPF19, PRPF3, PRPF31, PSMC1, PSMC2, PSMC4, PSMC5, PTGS1, RAB1A, RAD21, RFC2, RFC4, RFC5, RIOK2, RPF1, RPN1, RPTOR, RRN3, RRP1, SBDS, SCD5, SCFD1, SEC13, SEC24B, SEC61A1, SEPTIN7, SF3A1, SF3A2, SF3A3, SF3B3, SFI1, SKP1, SLU7, SMC1A, SMC3, SMC4, SMC5, SMC6, SOX9, SPC24, SPC25, SPTLC1, SPTLC2, SSPN, SSU72, STN1, STX5, SUMO1, SUPT16H, TAF1, TAF10, TAF11, TAF12, TAF13, TAF2, TAF4, TAF5, TAF7, TAF8, TAF9, TCP1, TGFBR1, TIMM22, TMEM171, TPI1, TRAF3IP2, TRMT61A, TRNT1, TSEN2, UBA1, UBE2I, USE1, USO1, USP6, VCP, VTI1B, WDR82, XPO1, ZNF787, ZPR1

Column: pnas.2407314121.sd02.xlsx-Top_ts_hits-Gene; pnas.2407314121.sd02.xlsx-ts_validations_1-Gene; pnas.2407314121.sd02.xlsx-ts_validations_2-Gene
Genes (52): ANAPC11, AURKB, BCAS2, BTAF1, CCT4, CCT6A, CD248, CDC20, CDC5L, CGA, CHTF8, CKS1B, CLEC14A, CNOT2, DDX19B, DMAP1, DNA2, DTYMK, EBNA1BP2, EEF1A1, FUT2, GTPBP4, IDS, MCM4, MED4, MOB2, MSC, NDC1, POLR1C, PRPF18, PRPF31, RFC4, RFC5, RIOK2, RPF1, RPTOR, SCD5, SEPTIN7, SF3A3, SF3B3, SFI1, SLU7, SMC1A, SMC4, SPC24, SPTLC1, SSPN, SUMO1, TAF2, TAF4, TCP1, TRAF3IP2

Column: pnas.2407314121.sd02.xlsx-Final_ts_hits-Gene
Genes (29): BTAF1, CDC5L, CGA, CHTF8, CKS1B, CLEC14A, CNOT2, DDX19B, DMAP1, DNA2, DTYMK, IDS, MSC, NDC1, POLR1C, PRPF18, PRPF31, RIOK2, SCD5, SF3A3, SF3B3, SFI1, SLU7, SMC4, SPTLC1, SSPN, SUMO1, TAF2, TRAF3IP2
